Gene lists read by software from the paper's tables and supplementary files (Rummagene). Names were converted to human gene symbols, whatever the organism studied; row order is not kept.

Genes (1072): GLMP, VMA21, ARHGEF39, BPGM, NUPR1, SCPEP1, GPN3, RACK1, GNPDA2, NCBP2, SEPTIN7, AKR1A1, CFL1, POMT1, RPS28, PGAP2, VTI1B, TRAPPC10, NDUFAF2, KARS1, AMZ2, SLC25A1, ELL2, CKS2, GTF2H5, NSDHL, CLN6, BACE2, GOLM1, TMEM45A, HLA-E, CRELD2, CCNDBP1, QDPR, C3, MARS1, LMO7, BSG, VCL, PIGO, ODR4, RSU1, POGK, ARPC5L, C1S, SLC35B2, GTF2A2, PRDX6, VAT1, RAET1G, ASXL1, SLC75A1, PLP2, CASP4, DEGS1, RPL31, UNK, NANS, PDE1A, LYRM1, ENSA, RNF212, TGFBI, PHB1, PHF13, GPC5, PTRH2, RTN3, ITGA3, LYPLA1, COX14, DKC1, NIP7, CLPTM1L, TMEM259, MYL12A, TEFM, COL7A1, MED1, LRP1, PTPA, CD9, SLC31A1, HSPD1, SNAPIN, PITPNC1, HSPBP1, TMEM222, ANXA6, B9D1, MTHFD1L, MRPS33, PGRMC2, DDX1, CAPRIN1, APLP2, MAZ, GBA1, WDR1, BAIAP2, SORT1, FKBP8, CTSC, SNF8, CMTM6, CRY1, PPP1R7, RCC2, CTDSP2, TMX3, TRIAP1, BMP1, MCM6, SNAP29, SH2B1, ASAH1, TCTN3, AP1B1, MRPL48, CEP170B, TCEAL8, LAMTOR5, RPL37, PRUNE1, SERPINI1, KCNK15, BCL2L2, ZFAND1, DHCR24, FAM204A, MCM2, INTS1, GAS6, IFIT2, NAP1L4, CTSB, RPP25L, ABHD3, ZNF544, ACP2, SLC29A1, UBA52, CCNB1, MPPE1, PRSS23, PSMD2, AGPAT5, SKIC8, SNX3, RECK, SPTSSA, KDSR, FAM234A, PRR13, NXT2, URM1, A2M, TXNDC5, NPHP1, TMED5, WDR45, TM2D1, VPS35, MTFMT, TM9SF1, TMCO1, CNPY3, KIF22, UAP1L1, TIMM9, RPL37A, HEXB, S100A4, ITGB1, IL15, ATP1B3, GEMIN6, TATDN3, ABCB6, TWSG1, CALM1, TNPO1, PLK1, PDE8B, DBNDD2, APMAP, PSME2, RPL35A, C1QL1, IER5L, EXTL2, DCTN2, RTN2, TYRO3, UQCRC1, TMEM115, STRAP, DHCR7, COMMD9, TUSC3, RPUSD3, ATP5F1E, CDH2, PHTF2, ANO10, LTBP4, UQCRB, BZW1, DSN1, BUB1, PEBP1, PINK1, C5orf46, GUCD1, CS, TMEM219, BCKDHB, ATP5F1C, SGCB, IPO9, NUCB1, CNDP2, RPL8, DNAAF5, CCNB1IP1, RPL9, PI4K2B, SLC2A4RG, ERH, NDUFB3, SLC25A3, RFT1, P4HB, CSTPP1, MGST1, TM9SF2, CYB5R3, RETREG2, PKM, DCTD, DECR1, EIF2B1, ZC3H7A, GUK1, ZNF358, SMC2, PBK, BTBD7, NUF2, TAF9B, GNPTG, ITGAV, PSMA2, APP, EIF5A, POLR2B, NNT, CTSA, B2M, FIBP, TPRA1, RINT1, TFAP2A, IL13RA1, GRINA, CDC6, INTS10, MRPL2, COX6A1, ANXA11, AXL, TP53I13, PSMA1, ILK, DDOST, NME7, PDXDC1, PDIA6, PABPC4, SCARB1, PIGS, SLC39A1, PARP4, MRPS34, SOD1, AGO1, DCAF8, RABGAP1, GSTM4, CHPT1, AOPEP, PON2, GLB1, PREPL, MTMR2, DNASE2, DAZAP1, PSMF1, CLPP, AP2S1, INTS13, SLC7A11, SZT2, CDCA2, TIMM8B, DCUN1D5, DMAC1, NMI, MTRR, TXNDC16, GNAS, ME1, PDZD11, ACLY, STARD7, SHMT1, PXDN, ID2, DDX27, CDC37, PPIL1, FSD1, AASDHPPT, CREG1, WLS, SLC2A1, NXPE3, ADAM9, COL4A4, PEG10, POLR2E, H2BC4, MAN2B2, OLFM1, RUVBL1, COX6B1, EIF3B, PFKP, HSP90AA1, GEMIN2, DNAJC10, MRPL42, HIKESHI, SRPRA, NRDC, LTBP3, NASP, TTC3, PSMG1, MFSD11, ADK, PIGT, CCNB2, SDHA, EIF3L, COX7C, DPYSL3, FMNL1, BIRC5, CCDC90B, ALDH3A2, GALNT7, COX6C, GPAA1, MAPK1, SNX6, SMYD5, SLC4A1AP, PRKAR1A, RPS24, RIT1, OXCT1, HSPA5, SEH1L, SRSF1, GTF3C6, RPS3, OCRL, PSMD4, SON, TIAL1, PPP2R1A, DPH1, LURAP1L, LITAF, TGFB1, S100A16, CACNA2D3, DDB1, RC3H2, PPM1M, FBXO5, RBBP7, TTF1, IARS1, HTRA1, ZNF317, ANAPC15, CDH24, TMEM123, CAPNS1, SCARA3, LPCAT2, MRPS21, ERP29, BCKDK, ST13, PNPLA4, TPM4, MDH1, PSMB9, FAR1, PSMD1, RPL34, TMEM109, ZPR1, ATPSCKMT, WRAP53, DHX30, NUP88, RAP1A, PSMD8, SURF4, MYOF, H2BC11, UBA1, HEXA, M6PR, FSTL1, PKIB, CFAP68, HSPA8, SDF4, RHBDD2, DHODH, USP48, CSE1L, LAMP1, SPPL2A, MIX23, OAZ1, PSME3, MBTPS2, AP2B1, GGPS1, LSM14A, MMADHC, SLC7A6OS, ECHS1, NAPA, FBN1, DEPDC1, TPI1, CSNK1G2, ABHD5, DCTN6, TTC31, OFD1, RNF130, RPL24, CLSTN1, RPL28, YWHAQ, CAPG, TIMM50, TXN, CCNL2, DENND1A, SAMHD1, NPDC1, TGM2, KIF20A, TMED9, CDK6, RPL18, WDR54, CHTF8, EXOSC7, ISCA2, FTL, DPY19L1, RASIP1, CYBA, ACAT2, NPC2, IARS2, SPOCK1, S100A10, SDCBP, RAB18, ERGIC3, CCT7, HSPH1, TMBIM4, DCTPP1, LUM, PAQR4, ECEL1, COQ2, TMEM179B, SCAF1, SFT2D2, OGA, RPL15, CAP1, EIF3K, KIF4A, RIOK2, AMFR, COX19, IFI27L1, DNPH1, C12orf75, TAF1D, HP1BP3, RPS3A, DYNC2I2, GPS2, NDUFS6, EIF6, OXA1L, MSRB3, GPI, SPCS3, COL3A1, DNER, UBQLN2, C1orf159, RPL13A, COX11, DCK, ERGIC1, NDUFB5, SERPINB5, SNRPG, WDSUB1, ADI1, MRPL54, CYRIB, RPS27, GANAB, MSLN, HNRNPL, MEAF6, RTCB, CPE, ACO1, PYURF, CLTC, RBM15B, ACTG2, SKP1, LOXL2, PRDX4, SDR39U1, ATRAID, HAUS7, BCAM, GMPPA, TPP1, THY1, UQCRH, AK2, RBX1, SP110, OS9, ACTA2, TSPAN6, ATP13A1, RNPEP, NDUFA2, MSN, IFI27L2, MFSD1, DMAC2, PTTG1, RNF167, PCID2, RPS25, ZCCHC9, GLRX5, YBEY, UROD, FAN1, NDUFAF8, MDK, NFIC, NBDY, ATP6AP2, MORF4L1, ITGA11, CHORDC1, COMMD5, ATP5F1A, NHP2, WDR41, AMOTL1, SMIM8, DIPK1A, OSTF1, OCIAD1, IGFBP7, EXT1, PITX1, TPST1, FADS2, SUCLA2, PTGR1, SEC16A, SIKE1, ACTA1, NQO1, PDHB, FUCA2, TXNRD1, HAGH, CDC45, LOX, ADAM15, RPS11, MAP1LC3B, SMOC1, SLC25A39, TMEM59, C1R, COL4A2, CALR, RARRES2, ITSN1, CCDC82, CRTAP, FSCN1, GAL, G6PD, CAMK1, IL7R, SKA1, RPSA, ANAPC7, SLC30A5, LARS1, ALG8, NEK6, COX15, LAP3, ESYT2, PRXL2A, RPL27A, THBS1, POLR2A, ABHD4, PRELID1, AAGAB, EIF2AK1, COPB2, ZNF22, HRAS, SNX5, BCAP31, CCDC28A, BUB1B, GRWD1, CDC42, ST7, TMEM14B, TM9SF4, SPOCK3, COPS7A, SEC61A1, HECTD1, LAPTM4B, NUP35, FKBP14, RPL14, HIGD1A, APIP, SELENOH, ATP5MG, ABHD12, ACTN1, CENPS-CORT, CRIP2, PTER, CTNNA1, PECR, PITPNA, PCYOX1, HMGN1, DBNL, SH3BP5, ADRA2A, ITPA, PGD, HNRNPA2B1, TUSC2, SMYD3, SLC25A4, PRMT3, H2BC5, FAM177A1, VKORC1, MRPL1, PRC1, CD55, HMGN3, PLBD1, PSAP, UFD1, MAP3K14, STT3B, GLG1, PLA2G4A, GINM1, SSR2, PARVB, NCAPH2, ACTR2, SLC7A5, SND1, KCTD3, FUNDC2, REEP4, PALLD, IFI30, BIN1, CLPTM1, MOSPD3, ALDH3A1, CNPY2, DPP7, TSEN54, NCAPD2, CCT8, HSP90AB1, PTCD3, SELENOF, PDE3A, TAF2, DENND2B, MICU2, EIF3F, PPIE, BRD2, FAF1, ITGB5, CDK3, SLC39A6, PDXP, RAD21, NPTN, AP1S2, CAPN1, MCTP1, AXIN1, NIT2, QARS1, RABAC1, HDAC2, NDC1, TPM3, MLXIP, ELP4, CAPZB, PGRMC1, ALG3, OGFOD3, POLE4, AKR1C2, SCAMP4, YWHAB, NDUFA1, ZNF511, UBB, ALDH6A1, DCTN3, MATR3, SNX17, NSD2, RPS16, ALKBH3, NHERF2, NOL9, INPP5K, POLE3, COLGALT1, HSD17B12, TMEM9B, MMP2, GTF3C2, VPS26B, UBE2J2, KIF20B, MRPS7, CAPZA1, TMEM9, GPHRB, BRI3BP, ATP2B1, SERP1, BAD, MRPL3, PRKCSH, FBXO32, ATP1A1, CRBN, INPP1, TCEA2, COPA, PRKDC, GPR107, RPL22, SMS, MED16, MGAT4B, PARPBP, ABHD17C, COPRS, ENG, NUDCD2, ATP5MJ, SLC39A8, XRCC6, ANAPC13, PAM, TPGS2, UGT8, SIGMAR1, PCSK1, TMUB2, COX20, TM7SF3, PDCD6IP, STK25, ZNF664, TPM1, TCF25, TRIP6, RNF114, AP2M1, HDLBP, RECQL, PSMB2, HERC5, UBE2W, CLUH, PDIA4, ENOSF1, THRA, NPM1, NR4A3, VTA1, MAF1, TMSB4X, LMAN2, LRP11, GNB5, HTATIP2, MGAT2, NMB, USF2, COL5A1, NIBAN2, MYC, FBLN1, HUWE1, LMBRD2, NRBP2, RBMX, UXT, EDIL3, AGFG1, CD47, MKNK1, EIF4EBP2, MRPS6, NUDT3, ANAPC11, REEP5, PSPH, CHMP3, MEST, TMED3, NUDT1, ZFTA, PPT1, SRRM2, YLPM1, MYL6B, NACA, YTHDF1, GSTM1, SPG21, RTL8C, USP39, TOMM7, ALDH18A1, RPL19, RPL18A, LTBR, PPP2R3C, VMP1, XPOT, WDR70, POLDIP2, PMF1, ANXA5, NELL2, MRPS5, MRPL52, TMEM181, SQSTM1, ALDH3B1, SNN, TCP1, ATF6, PRDX3, FANCI, CMC2, EIF3A, GRB2, ACOT8, RBBP4, FKBP4, SNRPN, MCTS1, VIM, ATXN10, PPIC, CHPF, IDH3B, MCM5, FAM168B, TRIT1, SPPL3, SCP2, GTPBP4, GALNS, CALU, EMC10, ZCCHC17, ANXA10, ARIH2, TUBA1A, AHSA1, GNS, AHCYL1, STAU1, SHMT2, USP5, CASP2, MEI1, CTSD, SLC20A1, SAAL1, PIR, TLE5, AKT1S1, AVEN, HBS1L, VCP, NUDT8, H2AZ2, CARM1, GALNT2, NUP210, CDH13, RPL4, DRG1, CRYAB, TBC1D2, PCOLCE2, PMPCB, GCHFR, ZC3HC1, CCDC22, STIM1, SEPTIN2, RPLP0, IGF2BP1, ITFG1, LDHA, RNF141, TMEM126B, TIMP2, MCAM, FKBP10, PCGF3, PBDC1, RRM1, HSPB8, EMC1, HAUS4, GNL2, SPAG5, CHST11, PJA2, MAN1B1, GIPC1, SPAG7, TPT1, FN1, GSTK1, MEIS3, SLC47A1, PA2G4, SET, SNRNP25, BUD23, PIGG, NR2F1, IGF1R, ENTREP1, HPRT1, DNAJC4, DHX9, SERPINE2, LRPAP1, GORASP2, AHI1, NIPSNAP3A, ARF3, MFAP5, TPCN1, PSMD13, USP15, DSCC1, TMED1, SLC25A5, HMGA1, RPN2, TMOD1, CBLL1, VEGFB, METTL16, L1CAM, DHRS7, CYB561A3, PTRHD1, VRK1, NAGLU, MAGT1, LARP4B, EIF4G3, ANKRD10, CTSF, MXRA7, ATIC, MKI67, AIG1, GHITM, IDI1, LAMB3, ABHD14A, PLD3, RSRP1, LAMA4, DUS1L, CRLF1, ISOC1, COQ5, RWDD2B, IMMT, MOSPD1, CYC1, PLSCR3, SREBF2, ALG5, LAPTM4A, PROS1, BLTP3B, CFH, SEL1L3
Column: 41592_2024_2439_MOESM3_ESM.xlsx-Supplementary_Table_8-Unnamed_4

Genes (256): PLXDC2, TRIM56, UGGT1, MAVS, ADAM19, GPR157, CASP8, PTPN14, TLE5, PCYT2, KRIT1, NOP14, AP5B1, RBM8A, CCDC125, DAP3, CCNYL1, LONP2, AASS, TXNDC15, AJUBA, TSHZ2, CPT1A, BLCAP, H2AZ2, SPCS3, MRI1, ARPIN, DFFA, DDX17, KIF1C, GK5, TRIM65, RAB5C, MRPL30, PGAM5, DDX19A, RBSN, STK4, GINS4, EXOSC2, ZNF207, ZNF142, EEF1D, HELLS, SRFBP1, NDE1, SGTB, SLC25A3, WDR90, GJC1, RAB2B, CD46, SPTBN2, CGAS, CDK13, AHR, MRTO4, APAF1, RPL7L1, PHACTR4, HOOK3, QPCTL, MCM8, BPNT1, DCAF16, CRCP, ANAPC16, KNL1, SMYD4, RAD1, EIF2AK2, HAUS2, EEF2K, STEEP1, RPL23, MAGT1, EXOG, KLHL27, YIPF4, METTL8, CDK10, KIAA1143, FAM20B, RPL13, RNF115, GNG5, CCDC66, AP3S2, CENPN, PRKCSH, POLR2D, PRXL2A, NAP1L4, NASP, SSR3, AGMAT, MDM4, ZNF500, NBPF8, HINT1, C5AR2, ZDHHC20, HEATR3, RBBP4, KRR1, PFDN5, RPL37A, PRR11, SNRPD3, GSR, SLC35E1, PIEZO1, SFT2D2, RPL37, PLBD2, SCO1, JPH2, FOXRED2, DESI1, WDR12, SENP3, MRPS16, APOOL, RSL1D1, TIMM50, SRP9, INPP5B, TNS4, OSTM1, BKGD, ICMT, RAET1E, GPN2, SLC26A2, PLA2R1, ZNF552, GNL3L, UBXN7, N4BP2L2, ZYG11B, LIMD1, DNAJC24, LYRM7, PSMB2, RBM39, SLC25A29, PEX26, TCERG1, ZNF587, UBALD2, ZNF765, OPA3, MTDH, ATM, RPS19, MAP7D3, PODXL, CWF19L1, MZF1, VHL, CEBPZOS, DDX52, WDR73, POLR1B, GGCX, GATD1, ORC2, RMND5B, FADS1, LYRM2, TAF13, BRCA2, LPP, DNAJC11, METTL16, BRI3BP, BMAL2, TMT1A, NUP43, DHFR, INIP, TMPO, KNOP1, UBXN2A, IFNAR1, GNE, FCF1, RPL30, POLR1A, DDX56, TEP1, PLCXD1, GNB4, EMC1, ZNF621, SPC24, PAICS, MCM4, EMP2, RBM28, GATC, CTSC, NUP155, MPHOSPH8, LSM11, ITGA11, SMG1, TAF6, SPG7, FBXW8, COQ4, PLEKHA2, ENOSF1, SLC35E2B, RPL27A, RPL14, VTI1A, RPS20, DHX40, ZNF587B, XIAP, SMPD4, PPIA, PRKAR2A, CFAP418, TPM4, GNPNAT1, ATG12, TIAL1, PXMP4, PHAX, RINL, SLC35D4, SERBP1, MSI2, TMED4, COX18, ZNF655, C11orf58, MDM2, IRX3, PRIM1, HSPA4L, RPSA, ZYG11A, TAF1D, TOP3A, NDUFS1, INTS7, CFLAR, METTL6, VPS41, DMTF1, MOCOS, NOM1
Column: 41592_2024_2439_MOESM3_ESM.xlsx-Supplementary_Table_10-Unnamed_3

Paper: PMC11541003
